Gene lists read by software from the paper's tables and supplementary files (Rummagene). Names were converted to human gene symbols, whatever the organism studied; row order is not kept.

Genes (11): SMC4 CENPU GAPDH SMC3 CENPE NDC80 KIF11 NCAPG TTK CDK1 NUF2
Column: ol-21-03-12458.nxml--Gene
Caption: method was used to evaluate the mRNA expression (20). Primer sequences are shown in **Table I**  Primer sequences of hub genesCDK1SMC3KIF11SMC4NDC80NCAPGTTKCENPENUF2CENPUGAPDH

Paper: PMC7816290
